Source: Rummagene, which extracts columns of genes from supplementary tables. Genes are given as human symbols even where the study used another organism, and not in the table's order.

Genes (402): BTG2, PDK1, NIPAL3, TMEM171, APBB2, NDRG1, BBX, STC1, PCDH11X, ZMYM2, TBC1D8, PTHLH, INAFM1, C1GALT1, SLC25A42, A4GALT, NANOG, COL13A1, PLAAT3, ARHGDIG, LGALS3BP, CHPF, SEMA3E, CHD2, ASH1L, ADGRL3, APOBEC3G, ESYT2, PON2, KDM3A, LPP, LOXL1, ZNF292, DHRS3, LAMP5, CALB1, ATP2B4, NFE2L3, FNDC10, GRM4, ENO2, SKAP2, EGLN1, ITPR2, HK2, RRBP1, HLA-C, RIPOR2, CAVIN1, TMEM45A, TPST2, SLK, FAM89A, ARHGEF10, HMBOX1, NAA35, MYO1B, EVL, RNF123, STC2, TCN2, ALKAL2, FOS, NRP2, EEF1A2, ETNK2, MXI1, KMT2C, FGD5, TNRC6C, RIMKLA, JAK1, CCDC80, ABTB1, RNMT, FCSK, SNAI2, UTRN, INSIG2, OLFML3, SDC2, PCSK9, ARHGAP29, PIK3AP1, AKAP12, AGPAT2, ST8SIA4, CD46, SCAF8, PLOD1, CTH, ANKRD37, AK4, NOL3, HOXD1, SLC2A6, UTF1, KLF13, ARFGEF1, IFITM1, MT-ND4L, GAS7, SUSD2, GLI2, HILPDA, STMN2, GRAMD1A, KDM4B, ZBTB20, DDIT4, ELMOD1, MT1X, EGFL7, TOX2, SPTBN1, DENND2A, SPATS2L, BNIP3L, CLDN5, CD81, FGF19, ARRDC3, LCOR, PGBD5, JUNB, RNASET2, PAM16, SNAPC3, RAB20, CHN1, KMT2E, ARHGEF2, RORA, EPS8L2, DIPK1B, NTN4, VEGFB, SEMA4B, MDFI, VASH2, EPHA3, FAM124A, MAFB, HPCAL1, SARAF, ZNF467, AEBP1, FAM110C, MIA3, FAM114A1, GDF3, ZFPM1, CPNE2, IGFBP5, SLC16A9, NXPH4, CREB3L1, BCAM, WSB1, SYT1, GOLGB1, DHRS7, ANKZF1, GNA14, TCF7L1, HOXD8, CDH4, LPL, SLC25A36, GLRX, ADCY2, ACOX1, S100A16, CTDSPL, OBSL1, ADORA2B, RBPMS, DPP4, ZNF638, ADGRL2, MAPK10, DPYSL3, DDR1, ZIC2, RHOQ, SATB2, ESCO1, PLCB4, KCNN3, PRPSAP1, THY1, TGFB1I1, POFUT4, PTPRB, TSPO, SORBS2, NOS3, FNBP1, HSPG2, ITGA6, GULP1, HSPA12B, PLPPR5, LOXL2, SFRP2, NAV2, CYP1B1, CHD3, MGAT4B, TAPBP, FBXO21, CD200, FREM2, RSRP1, CERT1, PLEKHG5, IGFBP2, C8orf58, TUNAR, BMPR2, GNG4, PPP1R14A, NCOA3, TELO2, CAVIN2, BTNL9, SLCO4A1, SIM2, KRCC1, ADAMTS9, PPP2R5B, PLLP, STAT3, MBOAT2, TRIB2, ZNF160, NPC2, FEZ1, CCNG2, DNAH11, TMEFF2, ADM, PSMB8, NCOR2, SLC2A3, CD99, FBN2, PNMA2, AFDN, FNDC4, SPHK1, CALCRL, RGS10, EMID1, FOXD1, HBP1, KIAA1217, SYNE2, LPIN1, USP18, RCOR1, SMCHD1, VEGFA, ANXA4, PRKCA, EIF2AK2, LEMD1, HOOK2, SPARCL1, FN1, FZD7, FLNB, MYLIP, FLVCR1, LAMA5, BCL11A, MIF, ICAM1, P4HA2, SPINK1, N4BP3, NME1-NME2, HMGCL, APLP2, JARID2, HIF3A, SLC2A1, BAZ2B, RYBP, JUND, TNFRSF25, GSTT1, CD9, SLC22A3, PDE4D, CFAP95, FBLIM1, LAPTM4A, KCNF1, BHLHE40, AK5, TNIP1, AFAP1L1, TLE2, RBMS3, ERO1A, APOE, ARHGAP18, GBX2, COL6A2, HLA-B, PPIC, PPP3CA, HLA-E, CD7, SYT6, SELENOM, EGLN3, IGF2BP2, PDLIM2, ALDOC, SMAGP, PTPRZ1, NID1, TAMALIN, NRN1, DTNB, PMP22, P4HA1, CHST8, PYCARD, TPD52, SLC16A3, PNRC1, GCC2, RNF8, IGFBP7, POLR3G, VWA1, SPRY4, CD55, BNIP3, PRUNE2, KANK2, RALB, TET1, CARD10, CNFN, BOK, SGK1, KDM5B, HOXD9, SOX13, LSAMP, CABIN1, CEBPD, ROR1, EHBP1, ADAMTS5, TXNIP, PFKFB4, SIGIRR, DGCR6, LNPK, BEND5, LINGO1, ARLN, SLC39A10, USP44, PXN, EFEMP2, CEP70, RFLNA, CITED4, PLOD2, FKBP1B, STK17A, COL5A2, TBC1D17, NPAS2, MLF1, TMEM132B, TENM1, DYNC2I1, ASH2L, CDC42EP5, CTBS, TLE4, DNAJC4, HAP1, SVIL, ANGPTL4, SPP1, CCNY, IGSF8, HLA-A, COXFA4L2, PTPN12, HLTF, SCARB1, ZBED6, KCNK1
Column: 41467_2020_14312_MOESM5_ESM.xlsx-P53_Spheres-0_names
Caption: and then incubated in HBSS (Sigma) containing 1× trypsin (Sigma) at 37 °C for **2**  Supplementary Data 2

Genes (202): MRPL45, SRSF1, RTCB, MTX1, UBAP2L, COMMD3, GLRX3, SNCG, HAUS1, UTP14A, TFG, CPSF6, CD164, HOXB4, DDAH2, RPRM, LDHA, IFITM2, COMMD9, GATD3, DLX1, RPA2, BCAS2, MRPL48, RPSA2, EBNA1BP2, NEFH, ATAD3B, MGST1, MED8, PSMC2, LIMD2, MXRA8, PSMC3, RFC2, LRRC59, WARS1, CORO1B, DLX2, GNAI3, ICMT, MCM7, SDF2L1, SLBP, FABP3, EXOSC9, WDR77, IGF2BP1, ARMCX2, RRP9, MEF2C, MTHFD1, PIERCE1, FARSA, COPS3, DDX39A, MPDU1, FKBP4, RGS16, SEC13, MRPL47, LIN28B, RSU1, DUSP4, MRPL40, SAE1, EEF1E1, BAG6, SEPTIN6, VAT1, CLSPN, HOXB2, PSMD6, DIMT1, SF3B4, MRPL15, SUGT1, GLRX2, NT5C3B, SERPINF1, TSPAN6, LAMA4, PPP2CA, PCBP4, ALG3, NMRAL1, ZNF22, COL1A2, BYSL, PSMD3, IPO5, DKC1, HOXB6, HOXB5, BRIX1, TMCO1, MFAP2, PSMC4, PRMT5, RARS1, GNL2, ELP5, GALE, PSAT1, DBN1, HOXB3, TLNRD1, NQO1, TUBA1C, KLHDC3, EXOSC5, GPATCH4, SLC38A5, NOC2L, LHX8, TFB2M, FEN1, MAPK1IP1L, C1orf35, MEIS3, PSMA5, TARS1, MCM3, PUF60, WDR18, MCM5, ADSL, IGDCC3, FABP5, PGD, CENPU, ANAPC13, ATF7IP2, DPH2, TMEM97, PPAN, ARID5B, WDR46, CIAPIN1, CTPS1, TGFBI, PSMC1, GRWD1, LYPLA2, NDUFA9, H1-0, GTPBP4, PCNA, PPT1, PRPF19, AMD1, GINS2, DNAJC9, YARS1, RBM14, CCDC86, SURF2, HPDL, DDX56, CHRNA3, RPF1, TCF4, PPIL1, MRPS27, MEIS2, MRPL1, SCNM1, EIF2S1, DNAJB11, SCAMP3, MCM2, EWSR1, GMNN, EIF2B3, RUVBL1, FH, BAZ1A, AIMP2, MRPS18B, HOXA5, UTP11, RUVBL2, DRG1, HMOX2, RAC3, HEBP2, CPVL, ISYNA1, HNRNPH3, MAT2A, HMGA2, ATP2B1, INKA1, TAGLN2, SF3A3, TMEM123, BRMS1, COPS5, PLEKHO1, PCOLCE, LIMCH1, PLIN2
Column: 41467_2020_14312_MOESM5_ESM.xlsx-P53_Spheres-1_names
Caption: and then incubated in HBSS (Sigma) containing 1× trypsin (Sigma) at 37 °C for **2**  Supplementary Data 2

Genes (195): RASGRP2, SOX13, CRABP2, KIAA2013, ID3, CCND2, PIPOX, PCSK1, SPRY2, IRX3, MAPK12, RPRM, CDH24, SAP30, PEG10, CD200, SH3BP4, YPEL3, SLC2A1, NQO2, GNG4, BEX2, JARID2, LIN28A, RGS20, FST, CIB2, SPRY1, ZNRF1, ATOH8, DNAJC21, CSRNP3, FZD3, NR2F6, CD83, ZNF703, EVA1B, SNCA, ZNF423, LHFPL6, SSBP3, TUBB2A, TIMP4, LRRC8A, FKBP1B, NPC2, PAWR, CFLAR, MCUB, ZMYND19, SEMA6A, STRA6, KIF26A, FNDC4, MUTYH, FBRSL1, FBLN1, APOC1, UXS1, CCND1, SFRP2, BCR, ZMIZ1, ALPL, RNF187, LAMC1, FN1, PRAME, SERPING1, DES, TRIM71, CNTFR, STMN3, PLAAT3, IGSF8, MXRA8, MPPED2, CASP6, TET1, GLI2, NR6A1, IFI27L2, LPCAT1, ID1, PBX1, IQGAP2, MT1E, UBE2Q1, LINGO1, ZFP36L1, RHOB, HOXA1, GJA1, DIPK1B, RCOR2, E2F5, PKP4, ALYREF, SDC3, USP18, ROGDI, FGF19, RBMS1, CENPA, DCLK1, PRTG, ANXA4, CSNK1G2, CCDC80, RHBDL3, ID2, ENTR1, FRAT2, RHOU, APOBEC3G, MTA3, UNC13A, WFIKKN1, TP53I3, SHISA5, SMCO4, OLFML3, CPNE2, SLC2A3, BOC, FGFR1, CDH7, CITED4, GALNT2, ATP1A2, KCNQ2, B3GALT6, SKAP2, MKNK2, FAM110D, GDF3, RBPMS, PIK3R3, NRP2, PDPN, TCN2, HS6ST1, SPINDOC, CA4, UGP2, CDV3, ZIC3, GBX2, PEA15, LGI1, CERCAM, BTBD17, BIN1, CFAP95, SP5, NEFM, RFLNA, CDH2, USP44, MDFI, UBALD2, SCGB3A2, GYPC, SOX12, CAD, HES1, COL2A1, MEOX2, FLVCR1, HOXD1, APOE, ITGA6, PYCARD, ACVR2B, DGKZ, REEP6, ASRGL1, SULT1A1, EN1, CLPTM1L, AVEN, MAP2K2, PLEKHA5, DRAXIN, KCNH2, ZNF787, CXXC5, SLC7A8, VASH2, MXD4, MT1F, PPP1R17, SLC25A1, HEBP1, DNMT3B
Column: 41467_2020_14312_MOESM5_ESM.xlsx-P53_Spheres-2_names
Caption: and then incubated in HBSS (Sigma) containing 1× trypsin (Sigma) at 37 °C for **2**  Supplementary Data 2

Genes (395): KIF1A, TTC39C, CCZ1B, ATP6V0E2, RUBCNL, NPW, COL6A1, NUDT16, MAP3K1, NXPH1, CTTNBP2, MYC, NPAS3, DSEL, PRRX1, CTHRC1, SOX6, CDKN1B, CNTN1, FRZB, NKX2-2, GPM6A, ARHGAP22, PITX1, ZDHHC2, SGCE, KCND2, IGFBP2, B4GALT5, NTRK2, C1orf21, DNAJC15, SMIM11, COL11A1, PCMTD2, SLC26A2, PURB, SAT1, PJA2, LRRC4C, SMARCA2, ARL2BP, RETREG1, SPECC1, MARCHF9, DCLK2, CPNE1, ZCCHC24, OLIG2, SEC14L2, CTXN1, LRRK2, EPS8, NLRP1, CDH13, TMOD2, ADGRL3, TNC, TSHZ1, TRAF4, SLC2A13, DHRS7, CDKN2A, HTRA1, POU3F2, RGS3, IGSF9B, GPRC5B, AP1S2, BCHE, MMP24OS, TSPAN31, PCGF5, RAC3, SERPINE2, ATP1B2, CTSF, BCAN, CHST11, RNF175, DTD1, DHRS13, MYLK, NCAM1, NR2F1, GNG7, COL15A1, ST3GAL5, SIX1, ARHGAP21, TCEA2, GPR155, PPP1R14C, TRIO, SYT11, CKLF, MXRA7, TNFAIP6, APBA2, FARP2, P2RX7, INKA2, TIMP2, BLVRA, RPL22L1, UBL3, BRI3, PLEKHA2, NCAN, TCEAL3, GPX7, HABP4, LYSMD2, SOX10, PTN, CDH19, FAM131B, HAPLN1, MYO10, SCARB2, PLEKHA4, SMIM10, MMP16, CDK2AP1, FAM107B, LRP1, CRYAB, ZNF883, CAPN5, REV3L, AIF1L, FEZ1, RAB3GAP2, FCRLA, CABIN1, MAGED2, FOXO1, DYNLT3, RHOBTB3, SUMF2, NFIC, MCAM, CSPG4, CELF2, RLBP1, TTLL7, FXYD3, CHCHD2, SLC35F1, MMP15, MMP17, OLIG1, ELAVL3, PLEKHB1, C1QL1, NIPSNAP2, PRR7, NDRG2, PMP2, FBXL16, MBNL2, CTDSP2, CDK6, SLITRK2, MAGEH1, GPM6B, CERS4, RCAN1, IL6ST, SLC25A23, MMP2, ENDOD1, SLC6A8, METRN, NLGN3, ERBB3, CMTM5, INPP5F, RB1, HAGH, MT3, EMP2, CITED1, DNAJC1, KIFC3, MIMS2, PCDH9, RPS27L, ARNT2, SESN3, CREB5, STK17A, EPDR1, NFIB, REEP2, MATN2, TMEM121, ASPNAT, MTSS2, TSPAN3, PURA, SEC11C, CCDC107, S100B, PPFIBP1, TM4SF1, CDKN2C, RHOJ, ATP1B1, PLP1, NEU4, COL20A1, RAB33A, FAM181B, CDK4, A2M, TSC22D1, PCSK2, DOK1, ASCL1, PGM2L1, NOVA1, LDOC1, FXYD6, PLP2, FHL1, PLAT, SLC27A1, PDGFA, COL9A3, PREX1, SLC39A6, OSBPL1A, PXDC1, SFXN3, KMT2C, MIA, MGAT5, DCX, KHDRBS3, SYT17, BAALC, SEMA3A, QKI, NFIA, MAP3K13, LTBP4, TXNRD2, SOD3, GAD1, SH3D19, NR0B1, CNOT7, GLIPR2, CEBPD, TENT5A, NFIX, FYN, IGFBP3, SOX2, HIPK2, SCRN1, FXYD1, MAPT, GLIS3, ARL4A, ACAP3, DST, MAP2, SEMA5A, TRIM24, REPIN1, NEK6, NUDT4, KANK1, RTL8C, PEG10, PRSS23, VEGFA, ALCAM, RAB3IP, TTYH1, NLGN4X, TCAF1, ZNF664, GNG2, MAGI2, ARMCX3, FBXO7, SPATA6, ZEB1, ATP23, PTPRZ1, CRYL1, TNIK, SMARCD3, GPC1, JOSD2, FGFBP3, COL9A1, MAP1LC3A, TTC3, IGFBP5, TSPAN7, PLAAT1, VXN, ZKSCAN1, MEF2C, FOS, SHISA4, ATCAY, ADGRG1, PTPA, ACSS1, NPDC1, DNM3, CLIP2, PHLDA1, PDLIM3, TSC22D4, TRIM9, TNS2, BMP7, CGREF1, MGLL, AGAP2, CLEC11A, HIP1, SCRG1, ASIC4, SLAIN1, CASK, HOXC8, PGAP1, TSFM, CCDC106, CERS1, RAP2A, BAMBI, ETV1, CADM4, KIF21A, PODXL, CSNK1E, DIRAS1, CDKN2B, RPRML, RNF157, PCDH17, LHFPL3, CD59, NINJ1, LIMA1, ORAI2, AP1S1, HSBP1, ATP1A2, NICOL1, UBE2H, PDGFRA, ABHD2, LGI4, COBL, SNTB1, SLC44A1, IFITM3, FABP7, AGT, HIBADH, KCNQ2, SCD5, HMGN5, CDC42EP5, ITPRID2, LMCD1, MYEF2, SLC22A17, PCSK1N, COMT, SOX5, VGF, TAOK3, HEY2, ACER3, APOD, GSTK1, SH3KBP1, EFS, ID4, JAG1, PROX1, WWTR1, CD9, GAP43, NTRK3
Column: 41467_2020_14312_MOESM5_ESM.xlsx-P53_Spheres-3_names
Caption: and then incubated in HBSS (Sigma) containing 1× trypsin (Sigma) at 37 °C for **2**  Supplementary Data 2

Genes (328): TARBP2, SF3B4, STIP1, POP7, TYMS, CENPU, HACD3, KLHDC3, TOMM40, PUM3, MTHFD1, MRPL48, YTHDF2, USP14, SCAMP3, MRPS18C, PSMC4, PRPF31, ARHGDIA, PCOLCE, SNRNP40, LRR1, EEF1E1, YARS1, KIFC1, RPL7L1, PIMREG, PSAT1, MRPL9, RABGGTB, CACYBP, RUVBL1, RARS1, MRPL1, RRP1, EIF4E, SURF2, FARSA, RAB8A, UBE2S, MRPL47, BUB3, TOP2A, RRM2, CDC20, SGO2, DEPDC1, PPT1, CNN3, CENPE, TAGLN2, POLR3H, LRRC59, ZWINT, ATP2B1, CDC123, MAPRE1, PHF19, DIMT1, ZNF593, H1-0, DNTTIP2, AUP1, NASP, NCAPG, MYL12A, PSMC3, WDR18, HMMR, EBNA1BP2, ZNF22, SF1, CKS1B, SSNA1, TRA2B, TPX2, TUBB6, KNSTRN, MRPL27, MEF2C, ALG3, TFB2M, LIMCH1, ATAD3B, DTYMK, TMCO1, HNRNPH3, UBE2J2, DUS3L, PSRC1, SRSF3, NT5C3B, LHX8, SYNCRIP, TMEM97, PRPF19, ACIN1, EIF4A3, HMGN2, PMAIP1, TGFBI, NIP7, ITGB3BP, MCRS1, ASPM, VRK1, MPDU1, BRIX1, KIF20B, HOXB4, LMNB1, PPP2CA, KPNA2, HNRNPA0, ATAD3A, NOL7, ARL6IP1, LDHA, FABP5, TRAP1, DBF4, CTPS1, NOP56, COPS5, HNRNPR, XBP1, TACC3, POLR2C, PUF60, PRPF38B, MCM7, ABT1, WDR74, AMD1, EXOSC3, FKBP4, DNAJC9, RCC1, MRPL22, PSME3, SAE1, CKS2, TXNL1, HSPA5, TIMM22, AURKB, AURKA, PTBP1, ABCF1, PLIN2, CENPW, GTSE1, WDR77, DUSP4, SRSF7, NEK2, EWSR1, IGF2BP1, PSMC6, CDK1, SMARCB1, TMEM123, BCL2L12, TMPO, PSMD3, MAT2A, SLC25A33, PSMD11, DCUN1D5, SNCG, COPS3, PNO1, PA2G4, PSMA5, NUDC, TMX2, RRP7A, RRP15, EXOSC8, TRAPPC3, PAK1IP1, LIN28B, GTPBP4, TRMT10C, LSM10, TIMM10, GSPT1, EIF5, ELP5, MZT1, UTP11, NOC2L, EIF2S1, NOSIP, POLR3K, CHTOP, RER1, SAFB, CCNB1, RPF2, GAR1, COMMD4, SPC25, NDUFAF4, HOXB2, LYAR, LTV1, DPH2, ERI3, MRPL54, WDR46, UBE2T, SAFB2, CIAPIN1, MAGOH, LBR, ADSL, ATP6V0B, HMGB2, PPIL1, CDCA8, DLX2, DYNC2I2, GLUL, DDX56, TIMM17A, SPCS2, SUGT1, CENPA, NUF2, CCNB2, PTTG1, UBE2V2, CENPF, ILF2, DNAJB11, DLGAP5, CWC15, EMG1, HSPA9, GLRX3, AATF, CHRNA3, DNAJC7, KIF2C, UTP18, TUBB4B, DDX39A, PPIH, CENPV, HOXB5, PSMC1, BIRC5, TYW3, ODC1, MAD2L1, UBA2, NAA20, HMGA2, MRPL3, GRWD1, PRC1, AIMP2, C1orf52, PSMD6, CDK2AP2, BRMS1, SRRT, PBK, ANP32E, CDCA3, GPATCH4, TLNRD1, DKC1, NOP16, SRSF1, SFPQ, CCNA2, RPF1, RAE1, FAM32A, GNL2, MEIS2, DNAJA1, CCDC86, EIF3J, FH, RUVBL2, MTX1, HOXB3, DDX21, MRTO4, SMC4, IGDCC3, VPS25, SF3A3, GNL3, PABPC4, SRSF2, MRPS18B, MRPL15, UBE2C, KIF22, PSMD7, G3BP1, VDAC3, GNAI3, NEFH, H2AX, TUBA1C, PPAN, GMNN, HMGB3, KRT10, PLK1, CPSF6, ZNF207, ARPC5L, CHRAC1, RRS1, SDF2L1, CD164, NUSAP1, UBE2N, MKI67, HNRNPD, MED8, RRP9
Column: 41467_2020_14312_MOESM5_ESM.xlsx-P53_Spheres-4_names
Caption: and then incubated in HBSS (Sigma) containing 1× trypsin (Sigma) at 37 °C for **2**  Supplementary Data 2

Genes (271): MRPL15, PNMT, GLRX3, HERPUD1, SRP72, GRWD1, ANXA3, HSPA9, TMEM123, MYL12A, SGTA, HNRNPH3, PSMD6, PNO1, PDCD2, IGFBP6, NRGN, PPP2CA, LDHA, GALE, ANXA11, AMD1, TIMM22, SNX5, BCL2L12, MCL1, GRPEL1, ZNF593, DR1, ABT1, DLK1, TLNRD1, NOSIP, TYW3, GADD45A, BRD2, TFB2M, RAP1B, MRPL47, TIMM17A, EIF2S1, DNAJA1, PLK2, PSMC1, GSTO1, RAD23B, BYSL, KRT10, ATP2B1, TOMM40, COPS3, TEAD4, DNAJB6, GAL, SFPQ, ELP5, ANXA1, SELENOT, RER1, POLDIP2, TOP1, C1orf52, CDC42EP1, SBDS, MRPL54, MRPS35, WDR74, EIF6, WARS1, MRTO4, ARPC1B, SLC25A33, SZRD1, ADRM1, S100A10, RNF126, DEF8, NOC2L, AHSA1, CIB1, MRPL42, TAGLN2, PSMD3, ETV4, CTPS1, NOL7, PCMT1, SERPINB6, FHL3, ATP1B3, PUF60, TRAP1, PSMA5, AQP3, RAB7A, FAM174C, BTG1, TARS1, CACYBP, PPP1R14A, SDHB, VAT1, TNNT1, ITM2B, EMG1, INPP1, LRRC59, MRPL27, DIMT1, MAP1LC3B, EIF3J, EZR, MED8, PKIB, LMNA, NDUFA12, S100A3, JTB, PTP4A3, TNFRSF12A, RPF1, LAMA4, PABPC4, GSR, SNCG, KPNA2, STIP1, CD164, SURF2, UBE2J1, MRPL4, AKT1S1, SCO2, MTX1, MRPL22, KARS1, RPSA2, YDJC, RBM25, PERP, TUBA1C, SSNA1, YIF1B, TIMP1, WDR1, FASTKD4, RRP9, TIAL1, EEF1E1, BRIX1, UBE2J2, EFHD2, MRPS23, GHITM, EIF5, DNAJC2, PHLDA2, FABP3, RUVBL2, MRPS12, NEFH, NOLC1, ETF1, NOP16, AUP1, NAA20, CNN3, ANXA2, MRPL9, GZMM, HEBP2, VAPA, FARSA, TMCO1, FABP5, ABCF1, MRPL45, RARS1, RRP1, GSN, ODC1, MCUR1, NGEF, NDUFAF4, EBNA1BP2, PSMC4, REXO2, CD47, IDH3B, POP7, GPATCH4, HSPH1, HMOX2, SLC38A5, MAPKAP1, UTP11, ATP6V0B, DPP7, CD55, TMEM11, NT5C3B, FXYD5, GSPT1, CCDC86, GTPBP4, ELOA, ARF4, TGFB1, BZW1, LGALS1, NDFIP2, FKBP4, DNAJB11, MRPS2, REEP5, MRPL3, TRIAP1, CAPN2, AMTN, TRAPPC3, PIERCE1, NDUFA9, AKIRIN1, TUBB4B, DPH2, MRPL40, ADIPOR1, DCUN1D5, CISD1, WDR77, DKC1, MAPK1IP1L, DRG1, GLRX2, HMGA2, DDX21, TMEM167A, NAA50, GNL2, SRSF1, ARPC5L, RUVBL1, YARS1, CDC37, EMC4, DIRAS3, INO80C, MRPL21, ATF4, LYAR, PMAIP1, CIAPIN1, ATAD3B, COPS5, CAP1, IMP4, HSPB8, VASP, CHORDC1, EMP3, HAX1, CNIH1, CDC123, CPSF6, TIMM50, RABGGTB, TAF9, NIPA2, RAB5C, PSMD12, LSM10
Column: 41467_2020_14312_MOESM5_ESM.xlsx-P53_Spheres-5_names
Caption: and then incubated in HBSS (Sigma) containing 1× trypsin (Sigma) at 37 °C for **2**  Supplementary Data 2

Genes (355): NCAPD3, UTRN, VASH2, SYT1, PMP22, PLEKHA3, METRN, FZD7, CHD2, L1TD1, ALYREF, CYB5A, FGF19, TOMM5, LIMS1, GMCL1, DDIT4, MRAS, SFRP2, ST8SIA4, ITPR2, IVNS1ABP, DHFR, GULP1, TPX2, LPL, PSMB9, CLSPN, MXI1, FBXO5, SMCHD1, GNG4, PRKDC, CHST8, A4GALT, TSPO, BCL11A, SMC4, RRBP1, SPP1, HMGB2, TMEM88, RNASET2, HLA-A, GDF3, HMG20B, CENPF, PIEZO1, GAMT, UBE2T, ZMYND8, IFITM1, PPP3CA, TMEM18, CD55, RFC1, MLEC, RALB, CEBPZOS, CTDSPL, GRAMD1A, CHST2, MYLIP, LPP, SRPK1, H1-3, SLC22A3, SACK1D, MDFI, CHN1, MT-ND4L, SEMA3E, RANBP2, C2orf69, EGLN3, HNRNPA1L2, S100A16, MTA1, SIM2, CDCA7, GCC2, DPYSL3, TTF2, NOL3, CENPU, IGFBP2, NAV2, LPIN1, CFAP95, CD200, SERTAD4, PEG10, DTNB, DRAXIN, CD81, TPD52, CTBP2, PCSK9, IGFBP7, ACTG2, ETNK2, SLC39A10, PTPN12, ATAD5, CEP70, DCP2, LRRC8A, ALKAL2, KCNQ2, TJP1, PCM1, EIF2AK2, SOX1, SPTBN1, DESI2, ROCK2, CCDC80, SYNE2, SLC4A7, ZNF638, ZIC2, RPP25, PTPRZ1, KDM5B, AK5, OSBPL8, EIF4G3, PLLP, TPST2, TAP1, AGFG1, MACF1, CSRP2, MAP4K4, PAM16, ANXA4, CFLAR, USP1, SLC16A1, SQLE, FAM124A, MCTS1, TUNAR, ASPM, EHBP1, TMEM132B, COL6A2, APLP2, MSH2, PDK1, UBALD2, FLVCR1, CYP1B1, COL13A1, DIPK1B, H1-2, CSNK1E, KLF13, SMYD2, USP44, SPHK1, BTNL9, MIF, UACA, MTLN, FMNL2, MSH6, IGSF8, NRP2, BTG3, TPR, THY1, CHPF, CCDC18, CD46, H4C3, PRC1, EVL, MT1X, MGAT4B, XPO1, RNF187, GLRX, FNDC10, SDC2, CFAP97, TGFB1I1, TCN2, PKN2, AKAP9, POLR3G, JAK1, HJURP, CALB1, VCAN, TOP2A, PAWR, KMT2A, TANC1, SATB2, NAA35, CENPK, ARHGAP18, PPIC, NUSAP1, FKBP1B, MTX2, SLCO4A1, LAMP5, PNKP, ZC3H11A, JUND, ARHGAP29, EML4, PHLDA2, PLPPR5, AKT1, ESCO2, VWA1, ELMOD1, STAT3, MCUB, SLK, SUZ12, BBX, FAM89A, CHD3, TOX2, OLFML3, MLF1, MKI67, TMEM171, H2AC20, CDV3, SLC25A36, SPATS2L, RIF1, SEPHS1, PON2, SOX13, LOXL1, NME1-NME2, DPP4, SVIL, UXS1, ARFGEF1, RNF168, CENPM, COL5A2, NRN1, RAB31, RAD51AP1, SCAF8, GSTT1, PMS1, SMC1A, PSMB8, CITED4, UBE2M, CDK2AP1, FEZ1, PID1, URI1, PLOD1, NOS3, FOXD1, HAGHL, ROR1, SPRY4, LSAMP, CHPT1, ASH2L, LGALS3BP, HOXD9, TMEFF2, TENM3, TMPO, LINGO1, PIK3AP1, CPNE2, CAVIN2, ITGA6, APOE, LAPTM4A, INAFM1, RNF8, DAAM1, SLC16A3, PPP1R14A, CTH, RIPOR2, PLAAT3, NPC2, SORBS2, VMP1, SPC25, NT5DC2, SHISA3, PTHLH, KIF23, C1GALT1, TNRC6C, MT-ND6, AK4, STAG2, LARS1, CDK5RAP2, E2F1, HLTF, ATAD2, FLNB, HLA-C, CEBPZ, SKAP2, COXFA4L2, KIF20B, HOXD8, UTF1, MAD2L2, PGBD5, NFE2L3, ASH1L, NETO2, SOX8, SYT6, FBN2, DLGAP5, RBPMS, BARD1, CKAP2, H1-4, USP18, SGO2, SUPT16H, ANKRD11, ARC, SCGB3A2, DGCR6, ZNF467, HELLS, NID1, PBX1, SCARB1, HLA-B, KCTD3, FAF1, SMC3, SFRP1, QSER1, STMN2, MIS18BP1, GRK6, AFDN, KCNF1, BOK
Column: 41467_2020_14312_MOESM5_ESM.xlsx-P53_Spheres-6_names
Caption: and then incubated in HBSS (Sigma) containing 1× trypsin (Sigma) at 37 °C for **2**  Supplementary Data 2

Genes (222): IMP4, DDX18, DNAJC2, TAGLN2, TRIP6, SRA1, LYPLA1, GTF2A2, CD83, SLC25A39, MCTS1, NSG1, SURF2, TCEA1, PLLP, NDUFA12, COMTD1, MRPS16, HDGF, GLRX5, NMB, ENTR1, MRPL19, CHST2, DNAJC19, MRPS25, MCUR1, GAL, FDX1, MRPL34, MAD2L2, TPBG, AGL, TLE5, C1orf122, TMEM171, BOLA3, HSBP1L1, RALA, ARPC1B, HLA-A, MAP2K2, RRP7A, SLIRP, ITGB1BP1, TSPO, DEF8, ARPC5, TEN1, ESRRA, CHN1, HLA-B, LSM10, RBIS, S100A16, CDKN2A, MT1G, IFI27, PAWR, DDX21, PLEKHB2, DFFA, RNF187, OAZ2, ATOX1, YBX3, TMEM167A, PRAME, TMEM160, PARVB, PDPN, RGS2, SCGB3A2, FER, POLR2I, DENR, MRPS23, MFF, CALB1, CHMP4B, TIMM50, MT1E, COPS9, HMCES, TPST2, S100A6, JTB, LMNA, STMN2, ZNF593, POLE4, TENT5B, GNB1, NUDT1, HTATIP2, CHCHD10, EMP3, HPGD, RRAGD, PPP1R14B, CYTL1, CAPNS1, YIF1B, FAM174C, GNG4, PIMREG, USP44, PSMG3, CHPT1, CD44, MGLL, RNASEH1, PYGB, PRELID3B, L1TD1, MRPS2, UPP1, ELP5, TXNL4A, FEZ2, PDCD2, RBMS1, PCSK9, SDF2L1, UCHL1, FXYD5, DYNC1I1, U2SURP, KRT8, MRPL4, GPATCH4, PLSCR1, CAPN2, RNF125, GSPT1, SRM, UBE2S, TEAD4, EZR, BID, LAMA4, NPSR1, CLPTM1L, FRAT2, ADI1, ANXA2, IMPDH1, SYNGR2, GRPEL1, PGP, CCM2, ARGFX, URI1, UGP2, F3, ISOC2, PLP2, NDUFAF8, DCPH1, LYAR, YRDC, DPYSL3, POLR2L, S100A10, PSMB8, HLA-C, GSN, MCUB, FGF12, SDHB, GNPNAT1, AIMP1, ATAD3B, YDJC, CCDC50, REEP5, TIMM10, SERPINB6, TSR3, MT1X, HEBP2, PLAAT3, ANXA7, TOP1, CD55, ALYREF, TAF10, PTP4A2, MTDH, EBNA1BP2, ATAD3A, LIM2, MRAS, CTSC, CD9, TOX2, MRPL41, SDHD, TIMCC, NDUFAF4, MCRIP2, PRSS12, COX14, FERMT1, UBE2M, EIF3B, MKKS, PNKD, MRPS12, ITM2B, NOP16, RGS10, CDV3, FHL2, IFRD2, NDUFC1, DUS1L, NAXE, RABL6, TMEM14A, DAZAP1, TPD52L1
Column: 41467_2020_14312_MOESM5_ESM.xlsx-P53_Spheres-7_names
Caption: and then incubated in HBSS (Sigma) containing 1× trypsin (Sigma) at 37 °C for **2**  Supplementary Data 2

Genes (290): BAALC, DLK1, APLP1, CNIH2, KIF5C, PDLIM7, DRC8, DTX4, LIN28A, CAVIN3, GJA4, SMIM14, MED22, DYNLT2B, CERCAM, IGDCC3, BEX1, WNK3, DPYSL4, HOMER2, FABP3, SLC18A3, CRABP1, SCD5, MEOX1, NAV2, SSBP2, CETN2, NGEF, CAMKV, SPRY1, SERINC2, DYRK4, CEP15, EFNB1, NCALD, USP11, ZNF219, C1QTNF3, HOMER3, PNMA2, HSD11B1L, SPSB4, LHFPL6, MXRA8, MAGED2, TSPAN5, CPLX1, PEA15, BASP1, TCAF1, PKIG, H2BC12, VANGL2, PLD3, WASF3, STRA6, TCEAL7, ATOH8, BOC, DDR1, BEX4, SERPING1, LRRTM3, ENO2, PPP1R1A, PRRT2, HOXB3, BEND5, MYEF2, CCDC74A, OSBPL9, BTBD17, MSI1, HMGA2, ID2, NES, C1QL4, DPYSL5, CIB2, NNAT, PTPRN2, MACROH2A2, IFITM2, LASP1NB, CPE, ABCB4, ALPL, BCHE, BEX2, HOXA2, PHTF1, CRB2, TUBA1A, ANGPT1, TM7SF2, TESMIN, TUT4, SPARC, SDC3, CSRP2, FZD2, ADA, CDH2, INAFM1, STAR, UPP1, FGGY, CDO1, CA14, ATAT1, DDAH2, PAPPA, HOXB4, NDN, GNG2, MUC12, RGS20, LAMP5, SOX13, PTX3, HOXC5, CLU, SNN, MYL9, FGFBP3, FZD3, NPC2, MEIS3, RIC3, ARL4C, RDX, TSC22D1, RGMA, CRABP2, PTPRF, B3GLCT, KIF21A, IFI16, PDE4B, TMEM98, NLRP1, PIK3R3, RHNO1, FILIP1, CCDC184, FGFR2, VAMP5, SSBP3, POU3F2, FGF13, FAM161A, KCNQ2, CHST11, PLCB2, NR2F1, DLC1, IGF2BP1, NKX6-1, PDLIM1, SYCE1L, NR6A1, C1orf54, ODF2, CADM1, SCG3, DNALI1, JUN, EIF1B, RBPMS2, RAB28, SEC14L1, TLE4, SOX3, KCNK5, CD99, ID1, ZFP36L1, CLEC11A, ISG15, CNRIP1, HOXA1, CCDC181, POPDC3, DES, SDSL, SALL1, NFASC, TMSB15B, HOXB2, PRTG, STK40, UBE2L6, MLLT11, ZNF22, PRAME, RHOB, ZNF503, OPN3, CNTFR, FBLN1, TTYH1, KCNE4, C1orf21, FXYD6, RARA, SPATA13, BAZ2B, ARID3A, HS6ST1, ALDH2, PLEKHA5, ACOT7, NELL1, SIM1, NEFM, TUBB2A, POU2F1, SP9, HES1, IFITM3, GBX2, KLHL5, CYYR1, NXN, LYPD1, BFSP2, TAGLN3, MGAT5B, MEIS1, IFI27L2, ORAI2, MAP1B, MCHR1, PLPPR3, TSHZ2, ZNF738, MEST, NHSL1, SVIP, SESTD1, HOXA3, ATP6V1B2, MAPK10, UBXN11, HMGCS1, LITAF, NPTX2, FABP7, PGPEP1, EDNRB, PBX2, TMSB15A, HOXB1, SFRP2, GLUL, PLP1, TCIM, MMP2, KCTD17, ZBTB16, SLC25A24, RFX4, SYT11, FRMD4A, CDH6, HIVEP3, VGF, NUDT14, COL5A2, MMD, SOX2, TIMP4, ZFHX3, RND2, LIMCH1, CXXC4, NUDT11, MAPK3, PAX6, SALL2, RGMB, SPRY2, ELAVL2, GNG11, FST, NETO2, SOX21, WFIKKN1, PDPN
Column: 41467_2020_14312_MOESM5_ESM.xlsx-P53_Spheres-8_names
Caption: and then incubated in HBSS (Sigma) containing 1× trypsin (Sigma) at 37 °C for **2**  Supplementary Data 2

Paper: PMC6987220 (part 1 of 3)
